Paper: PMC8954866
Source: Rummagene, which extracts columns of genes from supplementary tables. Genes are given as human symbols even where the study used another organism, and not in the table's order.

Column: molecules-27-02004.nxml--Variable
Caption: was a highly significant inversely proportional relation between pH and acidity, as shown in **Table 2**  Correlation matrix and significance level between variables and compoundsTimepHAcidityC1C2C3C4C5C6C7
Genes (6): C2 C3 C4A C5 C6 C7
